Paper: PMC7415687
Gene lists read by software from the paper's tables and supplementary files (Rummagene). Names were converted to human gene symbols, whatever the organism studied; row order is not kept.

Column: v1.xml-Table_1-Gene
Genes (10): ARID5B, BMI1, CEBPE, ELK3, GATA3, IKZF1, IKZF3, LHPP, PIP4K2A, SP4

Column: v1.xml-Table_3-Gene; v1.xml-Table_4-Gene
Genes (6): BAK1, CAVIN2, ERG, HBS1L, SETBP1, ZC3HC1
